Gene lists read by software from the paper's tables and supplementary files (Rummagene). Names were converted to human gene symbols, whatever the organism studied; row order is not kept.

Genes (8): AIPL1, CRB1, GUCY2D, IQCB1, MERTK, RDH12, RPE65, SPATA7
Column: pone.0131679.s001.xls-Sheet1-Unnamed_4
Caption: acuity, nystagmus, ERG and fundus details of all the affected individuals are given in **S1 Table**  The clinical details; refraction, visual acuity, nystagmus, ERG and fundus details of all the affected individuals.(XLS)  Click here for additional data file

Paper: PMC4493089
